Paper: PMC11586608
Gene lists read by software from the paper's tables and supplementary files (Rummagene). Names were converted to human gene symbols, whatever the organism studied; row order is not kept.

Column: JIMD-47-1278.nxml-TABLE_1-Gene
Genes (11): BCS1L, CYC1, LYRM7, TTC19, UQCC2, UQCC3, UQCRB, UQCRC2, UQCRFS1, UQCRH, UQCRQ
